Gene lists read by software from the paper's tables and supplementary files (Rummagene). Names were converted to human gene symbols, whatever the organism studied; row order is not kept.

Genes (18): PTGDS, ALOX12, ALOX15, PTGES, PTGES2, PTGS1, PTGS2, PTGES3, ALOX5, ALOX5AP, HPGD, LTA4H, LTC4S, LOXHD1, TBXAS1, PTGIS, ALOX12B, ALOX15B
Column: aair-11-779-s001.xls-aair-11-779-s001-Unnamed_1
Caption: Among 37 CpGs on 19 genes found in the PG and LT biosynthesis pathways (**Supplementary Table S1**)  Supplementary Table S1Delta beta levels of differentially methylated CpGs in prostaglandin and leukotriene pathways between NERD and ATA

Genes (14): CYSLTR1, PTGFR, PTGER4, TBXA2R, PTGDR, CYSLTR2, PTGDR2, FPR2, PTGER2, PTGIR, PTGER3, LTB4R2, LTB4R, PTGER1
Column: aair-11-779-s002.xls-aair-11-779-s002-Unnamed_1
Caption: receptor genes involved in the PG and LTR pathways, 5 genes showed 6 DMC (**Supplementary Table S2**)  Supplementary Table S2DNA methylation level of differentially methylated CpGs in receptor genes of arachidonic acid pathways in AIA compared to those in ATA

Paper: PMC6761071
